Paper: PMC11570551
Gene lists read by software from the paper's tables and supplementary files (Rummagene). Names were converted to human gene symbols, whatever the organism studied; row order is not kept.

Column: CTM2-14-e70030-s006.docx-0-Gene
Genes (13): AK2 CPSF6 CSNK2B DFFA HMGB1 HMGB2 KPNB1 NANS NOLC1 TOMM40 TPM1 U2AF2 UTP14A

Column: CTM2-14-e70030-s006.docx-1-Gene
Genes (12): ACAT1 GALE GALT HADH MT-CO1 MT-CO2 MT-CYB NRF1 OXCT1 SDHA SOD1 SOD2
